Paper: PMC13675537
Gene lists read by software from the paper's tables and supplementary files (Rummagene). Names were converted to human gene symbols, whatever the organism studied; row order is not kept.

Column: v1.xml-TABLE_8-Gene; v2.xml-TABLE_8-Gene
Genes (7): ANKRD11 MAP3K7 MYH7 NOTCH1 PTPN11 SMAD6 UBA2

Column: v1.xml-TABLE_9-Gene; v2.xml-TABLE_9-Gene
Genes (10): ATIC CEP290 DNAH5 MEGF8 MPDZ NPHP3 OSGEP PNKP SLC29A3 TELO2
